Paper: PMC12467096
Source: Rummagene, which extracts columns of genes from supplementary tables. Genes are given as human symbols even where the study used another organism, and not in the table's order.

Column: biomedicines-13-02254.nxml-Table_2-Assay
Genes (10): OSCAR, CD84, RGS8, CLEC4D, PRKAB1, ADGRE2, CD244, AOC1, CD200, IL36R

Column: biomedicines-13-02254.nxml-Table_3-Assay
Genes (10): EPCAM, TNFRSF13C, PNPT1, IL6, SIGLEC1, ITGA11, PREB, GAL, PON3, PRKCQ
